Paper: PMC6773723
Gene lists read by software from the paper's tables and supplementary files (Rummagene). Names were converted to human gene symbols, whatever the organism studied; row order is not kept.

Column: 41598_2019_Article_50267.nxml--Historic_Name; 41598_2019_50267_MOESM1_ESM.docx-1-historic_Name
Caption: In total, the 89 gene products include the known 33 conventional tetraspanin proteins and 3**1**  Tetraspanin splice variantsUPK1bUPK1aPRPH2ROM1CD151CD53CD37CD82CD81CD9CD63
Genes (9): CD151, CD37, CD53, CD63, CD81, CD82, CD9, PRPH2, ROM1
